Paper: PMC12271551
Source: Rummagene, which extracts columns of genes from supplementary tables. Genes are given as human symbols even where the study used another organism, and not in the table's order.

Column: 41598_2025_Article_96643.nxml-Table_4-C_No
Genes (10): C2 C5 C6 PLAC8 C7 C12orf57 C3 C9 C4A SUPT20H

Column: 41598_2025_Article_96643.nxml-Table_5-C_No
Genes (11): PLAC8 C4A C12orf57 C7 C6 C5 C9 DIO2 C2 SUPT20H C3

Column: 41598_2025_Article_96643.nxml-Table_6-C_No
Genes (6): C5 C7 C4A DIO2 C6 C9

Column: 41598_2025_Article_96643.nxml-Table_10-C_No
Genes (5): C9 C6 C4A C5 C7
